Gene lists read by software from the paper's tables and supplementary files (Rummagene). Names were converted to human gene symbols, whatever the organism studied; row order is not kept.

Genes (9): ATM BRCA1 BRCA2 CDKN2A CPA1 CPB2 PALB2 PRSS1 STK11
Column: v1.xml-Table_2-Gene_s

Paper: PMC11660179
